Paper: PMC9558982
Source: Rummagene, which extracts columns of genes from supplementary tables. Genes are given as human symbols even where the study used another organism, and not in the table's order.

Column: animals-12-02556.nxml--Variables
Caption: 1.4 ln(liver TG, % DM), and R2 ranged from 0.11 to 0.33 during RCV (**Table 2**)  Model evaluation statistics from the cross-validation (CV) of sparse partial least squares models that predict max liver triglyceride (TG) content 1MSE 5MeanST3ST7ST14LT
Genes (5): MMP11, ST14, LTA, ENO3, ST7
